Paper: PMC10908830
Source: Rummagene, which extracts columns of genes from supplementary tables. Genes are given as human symbols even where the study used another organism, and not in the table's order.

Column: 41467_2024_46114_MOESM4_ESM.xlsx-S1c-Fold_change_relative_to_HSCs
Genes (10): ALDH1L1 ALDH1L2 DHFR MTHFD1 MTHFD1L MTHFD2 MTHFD2L MTHFR SHMT1 SHMT2
